Paper: PMC7541943
Gene lists read by software from the paper's tables and supplementary files (Rummagene). Names were converted to human gene symbols, whatever the organism studied; row order is not kept.

Column: fgene-11-566266.nxml--Gene
Caption: All pathogenic and likely pathogenic variants as well as all variants in **Table 3**  Selected variants of unknown significanceAPCAXIN2BLMBUB1CDH1CHEK2FOCADGALNT12MLH3POLD1POLERPS20SMAD9TP53
Genes (14): FOCAD, AXIN2, SMAD9, POLE, BUB1, CDH1, RPS20, CHEK2, GALNT12, POLD1, BLM, TP53, APC, MLH3

Column: Table_1.xlsx-VUS_er_klassificering-Gene_Symbol
Caption: total of 119 variants of unknown significance (VUS) were detected and are listed in **Supplementary Table S1**  Click here for additional data file
Genes (28): MUTYH, MLH3, AXIN2, SMAD9, MSH3, STK11, GALNT12, BLM, RPS20, EXO1, MLH1, RINT1, BUB1, FOCAD, NTHL1, PMS2, TP53, POLE, POLD1, CHEK2, FAN1, CDH1, SMAD4, APC, BRCA2, IPMK, MSH6, PMS1
